Paper: PMC7968846
Source: Rummagene, which extracts columns of genes from supplementary tables. Genes are given as human symbols even where the study used another organism, and not in the table's order.

Column: abe7520.nxml--Nearestgene_s
Caption: were removed from further analysis, leaving a final 20 loci associated with mean MtHz (**Table 3**)  Loci associated with mean MtHz.The positions (GRCh37/hg19 assembly) are ordered by P value, and those exceeding genome-wide significance are provided. The SNP with the smallest P value in each interval is given. Beta values are the per-allele effect of the B allele upon natural log mean MtHz valueTFAMHLA-DQB1CSF2RAIL1RNRPP14TINCRIFNL4TWNK/MRPL43WDR72KLF5BMP2CCZ1BNDUFS4PLGLB2HECTD2CLEC16ASLC6A7CIT/PRKAB1FUT2/MAMSTRCYP26B1
Genes (17): TFAM, HECTD2, TINCR, BMP2, WDR72, CSF2RA, IL1RN, CYP26B1, RPP14, KLF5, HLA-DQB1, IFNL4, CCZ1B, CLEC16A, SLC6A7, PLGLB2, NDUFS4
